Gene lists read by software from the paper's tables and supplementary files (Rummagene). Names were converted to human gene symbols, whatever the organism studied; row order is not kept.

Genes (21): ACSL4 ADGRE2 AHR CTBP2 DSE DSEL F11R FCGR1A HFE INTS11 MARCKS MCTP1 MRC2 PXN RND3 SLC27A3 TAX1BP3 TGFBI TNS3 TRPM2 ZEB2
Column: v1.xml-Table_2-GENE_SYMBOL

Genes (20): ADGRE2 AHR CTBP2 DSE DSEL F11R FCGR1A HFE INTS11 MARCKS MCTP1 MRC2 PXN RND3 SLC27A3 TAX1BP3 TGFBI TNS3 TRPM2 ZEB2
Column: v1.xml-Table_3-GENE_SYMBOL

Paper: PMC5426060
